Paper: PMC7540028
Source: Rummagene, which extracts columns of genes from supplementary tables. Genes are given as human symbols even where the study used another organism, and not in the table's order.

Column: AJH-95-1148-s001.doc-0-CD_Marker
Caption: cells were thawed, washed with phosphate‐buffered saline and stained with the appropriate antibodies (Table **S1**)  Appendix S1 Supporting information  Click here for additional data file
Genes (7): CD34 CD38 CD47 CD96 CLEC12A IL3RA PTPRC

Column: AJH-95-1148-s001.doc-1-CD_Marker
Caption: cells were thawed, washed with phosphate‐buffered saline and stained with the appropriate antibodies (Table **S1**)  Appendix S1 Supporting information  Click here for additional data file
Genes (11): CD180 CD33 CD34 CD38 CD44 CD99 ITGA6 KIT LAIR1 NCAM1 PTPRC

Column: AJH-95-1148-s001.doc-2-CD_Marker
Caption: cells were thawed, washed with phosphate‐buffered saline and stained with the appropriate antibodies (Table **S1**)  Appendix S1 Supporting information  Click here for additional data file
Genes (9): ADGRG1 CD14 CD19 CD34 CD38 CD4 CD7 MME PTPRC
